Paper: PMC10579099
Source: Rummagene, which extracts columns of genes from supplementary tables. Genes are given as human symbols even where the study used another organism, and not in the table's order.

Column: 41591_2023_2553_MOESM3_ESM.xlsx-DGE_nominal_pvalue-ensembl_gene_id
Caption: We next identified at the transcriptome level a set of **1**  List of genes differentially expressed in women carrying the PNPLA3 p.I148M variant
Genes (1593): AAGAB AARS2 ABCB10 ABCC11 ABI1 ABLIM1 ACADVL ACE2 ACSBG1 ACSF3 ACTL6A ACVRL1 ACYP1 ADAM10 ADAM9 ADAT3 ADCK1 ADCY3 ADCY5 ADGRB3 ADO ADPRH ADRB1 ADRB2 ADSS2 AGAP2 AGFG1 AGMAT AGO2 AIM2 AIMP2 AIRIM AK6 AK7 AKT3 ALAS1 ALDH1A2 ALDH2 ALDH6A1 ALG10 ALG9 ALK AMPD3 ANAPC7 ANGPTL2 ANKAR ANKRD27 ANOS1 ANPEP ANTXR1 ANXA1 ANXA5 AOAH AP1G1 AP2B1 AP3B1 AP3D1 AP3M1 AP5B1 APH1B APOA5 APOL4 AQP1 AQR ARC AREG ARFGEF3 ARFIP1 ARGLU1 ARHGAP15 ARHGAP25 ARHGAP44 ARHGEF10 ARHGEF2 ARHGEF37 ARHGEF5 ARID3C ARIH1 ARL13B ARL14EP ARL17A ARL6IP6 ARMCX2 ARPC4-TTLL3 ASAH2B ASAP1 ASB1 ASB2 ASB9 ASF1A ASMTL ASPA ASPH ASPNAT ASTN2 ATF1 ATG10 ATOH8 ATP11A ATP2C1 ATP6V1C2 ATP6V1E2 ATP8A1 ATP8B4 ATXN7 AVL9 AZIN2 B3GNT5 B3GNT8 B4GALNT3 BAALC BABAM2 BACH1 BAG6 BATF2 BCL2 BCL2L11 BCL9L BEGAIN BEND3 BEND5 BHLHA15 BIVM-ERCC5 BLTP3A BLVRA BMAL2 BMP7 BMPR1B BPTF BRD3 BRD4 BRF2 BRI3BP BTBD10 BTBD19 BTG2 BTG3 C14orf180 C14orf93 C19orf25 C19orf44 C1QL2 C1QTNF5 C1R C1orf116 C2 C21orf140 C3 C4A C5AR2 C8orf33 CACNA1D CACYBP CALCRL CALHM5 CAMK4 CAMSAP2 CAPN2 CARD11 CARD16 CARF CASKIN2 CASP1 CASP10 CASP2 CASQ2 CASS4 CATSPERE CAV1 CBL CBLN4 CBR4 CCDC102B CCDC125 CCDC126 CCDC138 CCDC174 CCDC38 CCDC43 CCDC6 CCDC85C CCDC9B CCN1 CCN2 CCND2 CCNDBP1 CCNI CCNJ CCNP CCR5 CCT2 CCT6A CCZ1 CD109 CD163 CD2 CD200 CD226 CD247 CD34 CD44 CD53 CD79B CD83 CD84 CD93 CDADC1 CDAN1 CDC123 CDC42EP2 CDC50B CDH19 CDK12 CDK13 CDK8 CDKAL1 CEACAM21 CEBPD CELSR3 CENPN CENPP CENPU CENPV CEP15 CEP170 CEP250 CEP44 CEP76 CEP85 CEPT1 CERS6 CES2 CFAP74 CGAS CHCHD4 CHCHD5 CHI3L1 CHIC2 CHIT1 CHMP4A CHMP6 CHRM2 CIDEB CILK1 CIZ1 CKAP2 CLASP2 CLCN4 CLEC10A CMKLR1 CMPK2 CMTM3 CMTM4 CMTM5 CMTM8 CNGA1 CNOT1 CNOT12 CNOT9 CNTLN COA6 COA8 COL11A2 COL12A1 COL3A1 COL4A1 COL4A2 COL4A4 COL5A1 COL5A3 COL6A6 COLEC10 COMMD5 COPG1 COPZ2 COTL1 COX10 CPA3 CPAMD8 CPNE2 CPSF2 CPVL CR1 CRACD CRB1 CRBN CRCP CREB1 CREB5 CREM CRHBP CRIM1 CRYBG3 CSF2RB CSGALNACT1 CSRNP3 CST7 CSTF2 CTNNAL1 CTNNB1 CTNNBIP1 CTSB CTSC CTSS CTTNBP2NL CXCL2 CXCL8 CXCR2 CXCR3 CXorf38 CYP17A1 CYP1A1 CYP1A2 CYP26A1 CYP2A6 CYP2D6 CYP2E1 CYP4A11 CYP7B1 CYRIA CYRIB CYTH4 DAAM2 DACT1 DARS2 DCAF6 DCBLD1 DCDC2 DCDC2B DCLK2 DCTN1 DCTN6 DCUN1D5 DDIT3 DDX23 DDX39A DDX3X DDX47 DDX5 DEFA1 DEGS1 DENND5A DHRS3 DHX15 DHX33 DHX57 DHX9 DIPK1A DIPK1B DIPK2A DIXDC1 DLL1 DMAC2L DNAAF5 DNAAF9 DNAJB4 DNAJC17 DNAJC27 DNAJC8 DNAL4 DNM1 DNMT3A DOCK1 DOCK11 DOCK6 DOCK9 DOK2 DONSON DPAGT1 DPT DPYSL3 DRC11 DRC7 DSC2 DSCAM DSCAML1 DSE DSG2 DUSP2 DUSP5 DUSP7 DVL2 DYRK2 DZIP1 EBF4 ECH1 EDNRB EEIG2 EFCAB7 EFCC1 EFL1 EFNA4 EFNB2 EGFL8 EGR2 EGR3 EHD3 EIF2AK4 EIF2B1 EIF4A1 ELAC1 ELAPOR1 ELF1 ELK4 ELOVL2 ELOVL5 EMB EMC1 EMCN EML1 EML6 EMP1 ENPP2 ENTPD1 EOGT EPB41L3 EPB41L4A EPC2 EPCIP EPHA3 EPHX2 EPRS1 EPS15L1 ERCC6 ERG ERI1 ERLN ERV3-1 ETAA1 ETF1 ETV5 EVC EVI2B EVI5 EXOC1 EXOC2 EXOC4 EYA3 F13A1 F3 FADD FAM110B FAM110D FAM163B FAM171A2 FAM199X FAM219A FAM229B FAM43A FAM53A FAM78A FANCE FANCM FAR1 FAR2 FARP1 FASTKD5 FBP1 FBXL20 FBXL7 FBXO11 FBXO22 FBXO41 FBXO45 FBXO5 FCF1 FCGR2B FCGR3B FCGRT FCMR FCN2 FCRL5 FEM1A FGD5 FGF13 FGFR1OP2 FHDC1 FHOD1 FIG4 FIGN FITM2 FKBP14 FLT1 FLVCR1 FLVCR2 FMNL2 FMO4 FNBP1 FOSB FOXD4 FOXN2 FOXP2 FPGS FPGT FPR3 FRAS1 FRAT2 FRZB FSBP FSTL3 FUT3 FUT5 FUZ FXYD1 FXYD7 FYCO1 FZD6 FZD7 G2E3 G3BP1 G3BP2 GAB3 GABPA GABPB1 GADD45G GALM GALNT10 GALNT14 GALNT18 GALNT3 GALNT4 GALNT7 GAMT GAPT GARRE1 GART GAS1 GAS2 GASK1B GBA1 GCNT1 GDAP1 GDF11 GDF6 GDF9 GDPD5 GFI1 GFOD1 GHRL GIMAP2 GIMAP6 GINS2 GIPC2 GIT1 GJA1 GJA4 GJD3 GLP2R GLRX2 GLS GLT8D2 GLUD2 GMEB1 GMIP GNA12 GNA14 GNAT1 GNB1L GNB4 GNG11 GNL2 GNL3 GNPDA2 GOLGA1 GOLGA8M GORAB GOSR1 GP1BA GPD2 GPNMB GPR135 GPR160 GPR18 GPR34 GPR55 GPR68 GPRASP1 GPRASP3 GPSM1 GRAMD4 GREM2 GRHL1 GRIK3 GRK5 GRK6 GRM6 GRM7 GRSF1 GSDME GSK3A GSKIP GSPT1 GSR GSTCD GTF2E1 GTF2H2C GUCY1A1 GUCY1A2 GZMK H2AZ2 H2BC18 H2BC21 H2BC4 H4C16 HAAO HACD1 HACD4 HARS2 HAVCR2 HBA2 HBB HCAR2 HCFC1 HDAC4 HEATR1 HEG1 HES5 HHAT HHIP HIC1 HLA-DPA1 HLA-DQA2 HLTF HMGA1 HMGA2 HMGCLL1 HMGN4 HMGXB3 HNF4A HNRNPA2B1 HNRNPA3 HNRNPR HOGA1 HOXA2 HOXA3 HOXB4 HOXD8 HRG HS3ST1 HS3ST3A1 HSCB HSD3B7 HSF1 HSPA8 HSPB8 HSPG2 HSPH1 HTR2B HTRA1 HYCC1 IBTK IFI16 IGF2R IGFBP2 IGSF11 IGSF21 IGSF6 IKZF4 IL10RA IL12RB1 IL18 IL1B IL21R IL24 IL6R INO80B INO80C INPP4A INPP4B INPP5A INSR INTS6 INTS7 INTS8 INTU IP6K1 IPMK IPO4 IQGAP1 ISCA2 ISY1-RAB43 ITGA3 ITGA4 ITGA9 ITGAE ITGB1 ITIH3 ITPKC ITSN2 IVD IWS1 JADE3 JAGN1 JAKMIP1 JAKMIP2 JAM3 JCAD JHY KBTBD2 KCND3 KCNE4 KCNJ15 KCNJ3 KCNJ4 KCNJ5 KCNK6 KCNK7 KCNMB3 KCNN1 KCNQ1 KCTD1 KDELR3 KDM4C KDM4D KDR KHDRBS3 KIAA0319L KIAA0513 KIAA1614 KIF11 KIF19 KIF21B KIF26B KIF27 KIF5C KIT KL KLB KLF4 KLHDC9 KLHL11 KLHL12 KLHL26 KLHL27 KLHL4 KLHL6 KLRC4 KMT5A KPNA1 KPNB1 KRCC1 L3HYPDH LAIR1 LAMB3 LAMC1 LANCL1 LARGE1 LARS1 LARS2 LAT2 LBX2 LCN6 LDHB LEPROT LGSN LIF LILRA1 LILRB2 LIMA1 LIPJ LMNB1 LOXL2 LPAR5 LPAR6 LRAT LRCH1 LRCH3 LRFN1 LRIF1 LRP11 LRP12 LRRC17 LRRC36 LRRC4 LRRC51 LRRC61 LRRC8B LRRC8C LRWD1 LTA4H LUM LY6K LY96 LYL1 LYPD5 LYRM2 LYVE1 MAB21L3 MAEA MAL2 MANEAL MAP10 MAP1S MAP2 MAP3K1 MAP3K12 MAP3K21 MAP3K6 MAP4K2 MAP4K5 MAP7D1 MAP7D3 MAPK3 MAPK8IP2 MAPK9 MAPKAPK5 MARCKSL1 MARVELD1 MAVS MBD1 MBNL1 MCM6 MCMBP MCMDC2 ME2 MED10 MED20 MED21 MEIS2 MEIS3 METRN METTL3 MEX3B MFHAS1 MFNG MFSD6 MGA MIA MICALL2 MIGA2 MINDY2 MIPEP MIPOL1 MIS18BP1 MKKS MKNK2 MKX MMAA MMGT1 MMRN1 MNT MOB4 MORC4 MORN2 MPHOSPH9 MPP3 MPV17 MPZL1 MRPL39 MRPS15 MRPS25 MRTFA MS4A4A MS4A6A MSANTD4 MSH2 MTCL3 MTERF3 MTF1 MTFP1 MTIF2 MTMR3 MTMR9 MTRF1L MTRFR MTUS2 MXRA5 MYLK3 MYLK4 MYO1E MZT2A NAA30 NAALADL2 NAPB NAV1 NBEA NBEAL1 NCAPD3 NCBP1 NCBP2 NCDN NCEH1 NCK2 NCKAP5 NCKAP5L NCOA3 NCR3LG1 NDC1 NDN NDST2 NECTIN1 NEDD1 NEK11 NFAT5 NFE2L1 NFYA NIBAN2 NIF3L1 NINJ1 NINJ2 NIPAL2 NKX2-6 NLRP2 NMT2 NOL11 NOL6 NOL9 NOLC1 NOP14 NOP2 NOP9 NOS3 NOSTRIN NOTCH1 NPC1 NPL NPR2 NR3C2 NR5A1 NR5A2 NRAP NRARP NRIP2 NSMCE2 NSUN3 NSUN7 NTN3 NUBP2 NUCKS1 NUDCD1 NUDT15 NUFIP2 NUP107 NUP133 NUP50 NUP93 NWD2 NXN NXT2 OBI1 OGDHL OLFML1 OPRK1 OR2A7 OR7D2 ORC2 OSBPL5 OSER1 OTOF OTUD3 P2RY10 P2RY6 P3H2 P4HA1 PABPC3 PACS1 PADI4 PAK1IP1 PALD1 PALM2AKAP2 PAM PAMR1 PAQR4 PARD3 PARN PARP15 PCBP2 PCDH12 PCDH18 PCDHA13 PCDHB14 PCDHGA4 PCDHGA6 PCGF1 PCNX4 PDE12 PDE1A PDE1C PDE2A PDE3A PDE4B PDE7B PDE8B PDGFD PDIK1L PDK4 PDLIM3 PDPR PEG10 PEX6 PFKP PGAP3 PGBD2 PGK1 PGLS PGM3 PGS1 PHACTR1 PHACTR2 PHETA2 PHKA1 PHKG1 PHOSPHO1 PIAS3 PIGH PIGK PIGP PIK3C3 PITRM1 PKM PKN3 PLA2G4A PLA2G7 PLA2R1 PLAGL1 PLAUR PLD4 PLD6 PLEKHA8 PLEKHF1 PLEKHF2 PLEKHG1 PLEKHG2 PLEKHO1 PLK3 PLK4 PLN PLPBP PLS1 PLTP PLVAP PLXNC1 PODXL POLA2 POLH POLR1A POLR1E POLR3E POP1 POPDC1 PPARA PPIC PPIP5K1 PPM1F PPM1H PPM1N PPP1R16B PPP1R3D PPP1R3E PPP1R3G PPP2R1B PPP4R1 PPT1 PRAMEF10 PRIM1 PRIMA1 PRIMPOL PRKAB1 PRKAR2B PRKCZ PRKDC PROSER1 PRPF4 PRR23A PRRT3 PRSS22 PRSS23 PSIP1 PSMD5 PSMF1 PTGER2 PTGIR PTGR3 PTGS2 PTPN1 PTPN11 PTPN23 PTPRB PTPRC PTPRF PTPRH PTPRS PXDN QPCT QTRT2 R3HCC1L RAB11FIP4 RAB15 RAB33A RAB35 RAB37 RAB3GAP1 RAB3IL1 RAB5A RAB5B RAB5IF RAB6C RABEP1 RABEPK RAD51AP1 RADX RAMP3 RAN RANBP1 RANBP2 RASA1 RASA4 RASAL2 RASSF3 RBBP4 RBBP5 RBM12 RBM12B RBM26 RBM7 RBMS3 RCAN1 RCBTB1 RCCD1 RCN2 RCOR2 RECQL REEP1 RELCH RELT RERGL REXO5 RFC3 RFPL2 RFWD3 RGS18 RGS7BP RHBDF2 RHNO1 RHOQ RHOT1 RIC3 RIMKLA RIMOC1 RIN1 RIOK2 RIPK4 RIPOR1 RLF RMDN2 RMP64 RNASEH1 RNASEL RNF121 RNF152 RNF207 RNF4 RNF6 RNFT1 RNH1 RNPC3 RO60 ROBO1 ROBO2 ROBO4 ROCK2 RPF1 RPGR RPH3AL RPP38 RPUSD1 RPUSD4 RRM1 RSPH10B RUNX1 RUNX1T1 RUSC1 SAAL1 SACM1L SACS SAMD11 SAMD9 SAMSN1 SARDH SARNP SASS6 SAXO2 SCAMP4 SCFD2 SCN4A SCO1 SCUBE3 SDCCAG8 SEC14L1 SEC14L3 SEC14L6 SEC22C SECTM1 SELPLG SEMA6A SEMA6B SENP1 SESN2 SETMAR SGCA SGCE SGF29 SH2B3 SH3BP1 SH3GLB1 SH3RF1 SH3YL1 SHF SHLD3 SHPK SIGLEC1 SIGLEC6 SIGLEC9 SIN3A SIRPB2 SLA2 SLAIN2 SLC17A3 SLC1A3 SLC20A1 SLC23A3 SLC24A2 SLC25A37 SLC25A52 SLC27A5 SLC2A3 SLC35E1 SLC35G1 SLC38A1 SLC38A11 SLC39A10 SLC44A4 SLC45A1 SLC51A SLC51B SLC67A2 SLC68A1 SLC6A9 SLC7A6 SLC9A1 SLC9A6 SLC9D1 SLCO1A2 SLF1 SLX4IP SMARCB1 SMG8 SMG9 SMIM22 SMIM7 SMOC2 SMPD3 SMUG1 SMYD3 SNAPC1 SNPH SNRNP27 SNRPA1 SNX20 SNX29 SNX5 SNX8 SOCS4 SORBS2 SOS2 SOWAHB SOWAHD SP4 SPAG5 SPATA33 SPDYE3 SPIC SPINT2 SPOP SPOPL SPRY3 SPSB4 SPTLC2 SPTSSA SRF SRL SRRD SRRM1 SRSF1 SSU72 ST14 ST6GALNAC4 STAB2 STAM STARD13 STARD3NL STARD8 STEAP1 STEAP2 STIMATE STK10 STK26 STK38 STK38L STRIP1 STX1A STX3 STXBP4 STXBP5 SUCLA2 SUCNR1 SUFU SUGP2 SUMF1 SUPT16H SURF2 SUSD2 SUSD6 SYCE2 SYNE4 SYNPO2 SYPL1 SYS1 SYT17 SYTL1 SYTL5 TAF4B TAF6 TAF8 TANK TARS1 TARS3 TAS2R31 TASP1 TBC1D30 TBC1D8B TBK1 TBX2 TC2N TCEA3 TCF12 TCF21 TCF25 TCP11L1 TCP11L2 TCTN3 TDRD9 TDRKH TECTA TENT4B TES TEX10 TEX15 TFB2M TFF2 TFPI2 TGFA TGFB1 TGFB3 TGM4 THAP10 THNSL1 THPO THSD7A THSD7B THTPA TIE1 TIGAR TIGD5 TIMD4 TIMELESS TIMM23B TIMP2 TINAGL1 TJP2 TLCD3A TLDC2 TLE6 TM4SF18 TMCC1 TMEM108 TMEM116 TMEM128 TMEM131 TMEM132D TMEM150B TMEM170B TMEM18 TMEM182 TMEM192 TMEM204 TMEM214 TMEM233 TMEM243 TMEM255B TMEM26 TMEM273 TMEM38A TMEM38B TMEM44 TMEM65 TMEM86A TMEM9B TMIGD3 TMT1A TMTC4 TMX2 TNC TNFRSF10A TNFRSF10C TNFSF12 TNFSF4 TNIK TOE1 TOMM22 TOR1AIP1 TOX2 TOX3 TP53BP2 TP53RK TPM4 TPP2 TPPP3 TPSAB1 TRABD2B TRAF3IP2 TRAPPC11 TRAPPC13 TRERF1 TREX2 TRIM21 TRIM37 TRIM44 TRIM45 TRIM52 TRIM56 TRMT2A TRNP1 TRPM3 TRPM4 TRPS1 TRPV2 TSFM TSLIG2 TSLIG3A TSLIG3B TSPAN11 TSR2 TTC21A TTC22 TTC27 TTLL7 TTN TUB TUBA1A TUBA1B TUBB4A TULP4 TVP23A TVP23C TWSG1 TXLNB TXLNG UBE2E3 UBE2G1 UBE2H UBE2R2 UBE2S UBIAD1 UBR1 UBR5 UBTD2 UBXN6 UBXN7 UGT1A7 UMPS UNC119 UNC45A UNC5C USP25 USP28 USP4 USP45 USP46 USP53 UTP25 UTP4 UTP6 VASH1 VAV3 VCAN VEGFC VEZF1 VMO1 VNN2 VPS25 VPS26C VPS37C VTI1A WARS1 WASHC2A WASHC5 WDHD1 WDR17 WDR3 WDR31 WDR36 WDR48 WDR75 WDR86 WIZ WWC1 XIAP XPO4 XRCC6 XXYLT1 YBEY YTHDC2 YTHDF2 YWHAG YWHAZ ZBED4 ZBTB24 ZBTB32 ZBTB34 ZBTB43 ZBTB46 ZBTB7A ZC2HC1A ZC3H6 ZCCHC10 ZCCHC24 ZDHHC20 ZFAND5 ZFP37 ZMAT5 ZNF107 ZNF135 ZNF185 ZNF197 ZNF207 ZNF211 ZNF213 ZNF248 ZNF267 ZNF274 ZNF28 ZNF304 ZNF319 ZNF343 ZNF347 ZNF366 ZNF397 ZNF418 ZNF433 ZNF446 ZNF454 ZNF519 ZNF536 ZNF557 ZNF562 ZNF571 ZNF599 ZNF606 ZNF613 ZNF623 ZNF626 ZNF627 ZNF646 ZNF649 ZNF668 ZNF674 ZNF677 ZNF682 ZNF701 ZNF708 ZNF714 ZNF726 ZNF75D ZNF772 ZNF774 ZNF782 ZNF786 ZNF81 ZNF835 ZNF845 ZNF846 ZNF85 ZNF850 ZNG1A ZNRD2 ZRSR2 ZSCAN18 ZSCAN9 ZUP1 ZW10 ZWILCH ZYG11A

Column: 41591_2023_2553_MOESM3_ESM.xlsx-DGE_nominal_pvalue-external_gene_id
Caption: We next identified at the transcriptome level a set of **1**  List of genes differentially expressed in women carrying the PNPLA3 p.I148M variant
Genes (1594): AAGAB AARS2 ABCB10 ABCC11 ABI1 ABLIM1 ACADVL ACE2 ACSBG1 ACSF3 ACTL6A ACVRL1 ACYP1 ADAM10 ADAM9 ADAT3 ADCK1 ADCY3 ADCY5 ADGRB3 ADO ADORA3 ADPRH ADRB1 ADRB2 ADSS2 AGAP2 AGFG1 AGMAT AGO2 AIM2 AIMP2 AIRIM AK7 AKT3 ALAS1 ALDH1A2 ALDH2 ALDH6A1 ALG10 ALG9 ALK AMPD3 ANAPC7 ANGPTL2 ANKAR ANKRD27 ANOS1 ANPEP ANTXR1 ANXA1 ANXA5 AOAH AP1G1 AP2B1 AP3B1 AP3D1 AP3M1 AP5B1 APH1B APOA5 APOL4 AQP1 AQR ARC AREG ARFGEF3 ARFIP1 ARGLU1 ARHGAP15 ARHGAP25 ARHGAP44 ARHGEF10 ARHGEF2 ARHGEF37 ARHGEF5 ARID3C ARIH1 ARL13B ARL14EP ARL17A ARL6IP6 ARMCX2 ARPC4-TTLL3 ASAH2B ASAP1 ASB1 ASB2 ASB9 ASF1A ASMTL ASPA ASPH ASPNAT ASTN2 ATF1 ATG10 ATOH8 ATP11A ATP2C1 ATP6V1C2 ATP6V1E2 ATP8A1 ATP8B4 ATXN7 AVL9 B3GNT5 B3GNT8 B4GALNT3 BAALC BABAM2 BACH1 BAG6 BATF2 BCL2 BCL2L11 BCL9L BEGAIN BEND3 BEND5 BHLHA15 BIVM-ERCC5 BLTP3A BLVRA BMAL2 BMP7 BMPR1B BPTF BRD3 BRD4 BRF2 BRI3BP BTBD10 BTBD19 BTG2 BTG3 C14orf180 C14orf93 C19orf25 C19orf44 C1QL2 C1QTNF5 C1R C1orf116 C2 C21orf140 C2orf15 C3 C4A C5AR2 C8orf33 CACNA1D CACYBP CALCRL CALHM5 CAMK4 CAMSAP2 CAPN2 CARD11 CARD16 CARF CASKIN2 CASP1 CASP10 CASP2 CASQ2 CASS4 CATSPERE CAV1 CBL CBLN4 CBR4 CCDC102B CCDC125 CCDC126 CCDC138 CCDC174 CCDC38 CCDC43 CCDC6 CCDC85C CCDC9B CCN1 CCN2 CCND2 CCNDBP1 CCNI CCNJ CCNP CCR5 CCT2 CCT6A CCZ1 CD109 CD163 CD2 CD200 CD226 CD247 CD34 CD44 CD53 CD79B CD83 CD84 CD93 CDADC1 CDAN1 CDC123 CDC42EP2 CDC50B CDH19 CDK12 CDK13 CDK8 CDKAL1 CEACAM21 CEBPD CELSR3 CENPN CENPP CENPU CENPV CEP15 CEP170 CEP250 CEP44 CEP76 CEP85 CEPT1 CERS6 CES2 CFAP74 CGAS CHCHD4 CHCHD5 CHI3L1 CHIC2 CHIT1 CHMP4A CHMP6 CHRM2 CIDEB CILK1 CIZ1 CKAP2 CLASP2 CLCN4 CLEC10A CMKLR1 CMPK2 CMTM3 CMTM4 CMTM5 CMTM8 CNGA1 CNOT1 CNOT12 CNOT9 CNTLN COA6 COA8 COL11A2 COL12A1 COL3A1 COL4A1 COL4A2 COL4A4 COL5A1 COL5A3 COL6A6 COLEC10 COMMD5 COPG1 COPZ2 COTL1 COX10 CPA3 CPAMD8 CPNE2 CPSF2 CPVL CR1 CRACD CRB1 CRBN CRCP CREB1 CREB5 CREM CRHBP CRIM1 CRYBG3 CSF2RB CSGALNACT1 CSRNP3 CST7 CSTF2 CTNNAL1 CTNNB1 CTNNBIP1 CTSB CTSC CTSS CTTNBP2NL CXCL2 CXCL8 CXCR2 CXCR3 CXorf38 CYP17A1 CYP1A1 CYP1A2 CYP26A1 CYP2A6 CYP2D6 CYP2E1 CYP4A11 CYP7B1 CYRIA CYRIB CYTH4 DAAM2 DACT1 DARS2 DCAF6 DCBLD1 DCDC2 DCDC2B DCLK2 DCTN1 DCTN6 DCUN1D5 DDIT3 DDX23 DDX39A DDX3X DDX47 DDX5 DEFA1 DEGS1 DENND5A DHRS3 DHX15 DHX33 DHX57 DHX9 DIPK1A DIPK1B DIPK2A DIXDC1 DLL1 DMAC2L DNAAF5 DNAAF9 DNAJB4 DNAJC17 DNAJC27 DNAJC8 DNAL4 DNM1 DNMT3A DOCK1 DOCK11 DOCK6 DOCK9 DOK2 DONSON DPAGT1 DPT DPYSL3 DRC11 DRC7 DSC2 DSCAM DSCAML1 DSE DSG2 DUSP2 DUSP5 DUSP7 DVL2 DYRK2 DZIP1 EBF4 ECH1 EDNRB EEIG2 EFCAB7 EFCC1 EFNA4 EFNB2 EGFL8 EGR2 EGR3 EHD3 EIF2AK4 EIF2B1 EIF4A1 ELAC1 ELAPOR1 ELF1 ELK4 ELOVL2 ELOVL5 EMB EMC1 EMCN EML1 EML6 EMP1 ENPP2 ENTPD1 EOGT EPB41L3 EPB41L4A EPC2 EPCIP EPHA3 EPHX2 EPRS1 EPS15L1 ERCC6 ERG ERI1 ERLN ERV3-1 ETAA1 ETF1 ETV5 EVC EVI2B EVI5 EXOC1 EXOC2 EXOC4 EYA3 F13A1 F3 FADD FAM110B FAM110D FAM163B FAM171A2 FAM199X FAM219A FAM229B FAM43A FAM53A FAM78A FANCE FANCM FAR1 FAR2 FARP1 FASTKD5 FBP1 FBXL20 FBXL7 FBXO11 FBXO22 FBXO41 FBXO45 FBXO5 FCF1 FCGR2B FCGR3B FCGRT FCMR FCN2 FCRL5 FEM1A FGD5 FGF13 FGFR1OP2 FHDC1 FHOD1 FIG4 FIGN FITM2 FKBP14 FLT1 FLVCR1 FLVCR2 FMNL2 FMO4 FNBP1 FOSB FOXD4 FOXN2 FOXP2 FPGS FPGT FPR3 FRAS1 FRAT2 FRZB FSBP FSTL3 FUT3 FUT5 FUZ FXYD1 FXYD7 FYCO1 FZD6 FZD7 G2E3 G3BP1 G3BP2 GAB3 GABPA GABPB1 GADD45G GALM GALNT10 GALNT14 GALNT18 GALNT3 GALNT4 GALNT7 GAMT GAPT GARRE1 GART GAS1 GAS2 GASK1B GBA1 GCNT1 GDAP1 GDF11 GDF6 GDF9 GDPD5 GFI1 GFOD1 GHRL GIMAP2 GIMAP6 GINS2 GIPC2 GIT1 GJA1 GJA4 GJD3 GLP2R GLRX2 GLS GLT8D2 GLUD2 GMEB1 GMIP GNA12 GNA14 GNAT1 GNB1L GNB4 GNG11 GNL2 GNL3 GNPDA2 GOLGA1 GOLGA8M GORAB GOSR1 GP1BA GPD2 GPNMB GPR135 GPR160 GPR18 GPR34 GPR55 GPR68 GPRASP1 GPRASP3 GPSM1 GRAMD4 GREM2 GRHL1 GRIK3 GRK5 GRK6 GRM6 GRM7 GRSF1 GSDME GSK3A GSKIP GSPT1 GSR GSTCD GTF2E1 GTF2H2C GUCY1A1 GUCY1A2 GZMK H2AZ2 H2BC18 H2BC21 H4C16 HAAO HACD1 HACD4 HARS2 HAVCR2 HBA2 HBB HCAR2 HCFC1 HDAC4 HEATR1 HEG1 HES5 HHAT HHIP HIC1 HLA-DPA1 HLA-DQA2 HLTF HMGA1 HMGA2 HMGCLL1 HMGN4 HMGXB3 HNF4A HNRNPA2B1 HNRNPA3 HNRNPR HOGA1 HOMEZ HOXA2 HOXA3 HOXB4 HOXD8 HRG HS3ST1 HS3ST3A1 HSCB HSD3B7 HSF1 HSPA8 HSPB8 HSPG2 HSPH1 HTR2B HTRA1 HYCC1 IBTK IFI16 IGF2R IGFBP2 IGSF11 IGSF21 IGSF6 IKZF4 IL10RA IL12RB1 IL18 IL1B IL21R IL24 IL6R INO80B INO80C INPP4A INPP4B INPP5A INSR INTS6 INTS7 INTS8 INTU IP6K1 IPMK IPO4 IQGAP1 ISCA2 ISY1-RAB43 ITGA3 ITGA4 ITGA9 ITGAE ITGB1 ITIH3 ITPKC ITSN2 IVD IWS1 JADE3 JAGN1 JAKMIP1 JAKMIP2 JAM3 JCAD JHY KBTBD2 KCND3 KCNE4 KCNJ15 KCNJ3 KCNJ4 KCNJ5 KCNK6 KCNK7 KCNMB3 KCNN1 KCNQ1 KCTD1 KDELR3 KDM4C KDM4D KDR KHDRBS3 KIAA0319L KIAA0513 KIAA1614 KIF11 KIF19 KIF21B KIF26B KIF27 KIF5C KIT KL KLB KLF4 KLHDC9 KLHL11 KLHL12 KLHL26 KLHL27 KLHL4 KLHL6 KLRC4 KMT5A KPNA1 KPNB1 KRCC1 L3HYPDH LAIR1 LAMB3 LAMC1 LANCL1 LARGE1 LARS1 LARS2 LAT2 LBX2 LCN6 LDHB LEPROT LGSN LIF LILRA1 LILRB2 LIMA1 LIPJ LMNB1 LOXL2 LPAR5 LPAR6 LRAT LRCH1 LRCH3 LRFN1 LRIF1 LRP11 LRP12 LRRC17 LRRC36 LRRC4 LRRC61 LRRC8B LRRC8C LRTOMT LRWD1 LTA4H LUM LY6K LY96 LYL1 LYPD5 LYRM2 LYVE1 MAB21L3 MAEA MAL2 MANEAL MAP10 MAP1S MAP2 MAP3K1 MAP3K12 MAP3K21 MAP3K6 MAP4K2 MAP4K5 MAP7D1 MAP7D3 MAPK3 MAPK8IP2 MAPK9 MAPKAPK5 MARCKSL1 MARVELD1 MAVS MBD1 MBNL1 MCM6 MCMBP MCMDC2 ME2 MED10 MED20 MED21 MEIS2 MEIS3 METRN METTL3 MEX3B MFHAS1 MFNG MFSD6 MGA MIA MICALL2 MIGA2 MINDY2 MIPEP MIPOL1 MIS18BP1 MKKS MKNK2 MKX MMAA MMGT1 MMRN1 MNT MOB4 MORC4 MORN2 MPHOSPH9 MPP3 MPV17 MPZL1 MRPL39 MRPS15 MRPS25 MRTFA MS4A4A MS4A6A MSANTD4 MSH2 MTCL3 MTERF3 MTF1 MTFP1 MTIF2 MTMR3 MTMR9 MTRF1L MTRFR MTUS2 MXRA5 MYLK3 MYLK4 MYO1E MZT2A NAA30 NAALADL2 NAPB NAV1 NBEA NBEAL1 NCAPD3 NCBP1 NCBP2 NCDN NCEH1 NCK2 NCKAP5 NCKAP5L NCOA3 NCR3LG1 NDC1 NDN NDST2 NECTIN1 NEDD1 NEK11 NFAT5 NFE2L1 NFYA NIBAN2 NIF3L1 NINJ1 NINJ2 NIPAL2 NKX2-6 NLRP2 NMT2 NOL11 NOL6 NOL9 NOLC1 NOMO2 NOP14 NOP2 NOP9 NOS3 NOSTRIN NOTCH1 NPC1 NPL NPR2 NR3C2 NR5A1 NR5A2 NRAP NRARP NRIP2 NSMCE2 NSUN3 NSUN7 NTN3 NUBP2 NUCKS1 NUDCD1 NUDT15 NUFIP2 NUP107 NUP133 NUP50 NUP93 NWD2 NXN NXT2 OBI1 OGDHL OLFML1 OPRK1 OR2A7 OR7D2 ORC2 OSBPL5 OSER1 OTOF OTUD3 P2RY10 P2RY6 P3H2 P4HA1 PABPC3 PACS1 PADI4 PAK1IP1 PALD1 PALM2AKAP2 PAM PAMR1 PAQR4 PARD3 PARN PARP15 PCBP2 PCDH12 PCDH18 PCDH20 PCDHA13 PCDHB14 PCDHGA4 PCDHGA6 PCGF1 PCNX4 PDE12 PDE1A PDE1C PDE2A PDE3A PDE4B PDE7B PDE8B PDGFD PDIK1L PDK4 PDLIM3 PDPR PEG10 PEX6 PFKP PGAP3 PGBD2 PGK1 PGLS PGM3 PGS1 PHACTR1 PHACTR2 PHETA2 PHKA1 PHKG1 PHOSPHO1 PIAS3 PIGH PIGK PIGP PIK3C3 PITRM1 PKM PKN3 PLA2G4A PLA2G7 PLA2R1 PLAGL1 PLAUR PLD4 PLD6 PLEKHA8 PLEKHF1 PLEKHF2 PLEKHG1 PLEKHG2 PLEKHO1 PLK3 PLK4 PLN PLPBP PLS1 PLTP PLVAP PLXNC1 PODXL POLA2 POLH POLR1A POLR1E POLR3E POP1 POPDC1 PPARA PPIC PPIP5K1 PPM1F PPM1H PPM1N PPP1R16B PPP1R3D PPP1R3E PPP1R3G PPP2R1B PPP4R1 PPT1 PRAMEF10 PRIM1 PRIMA1 PRIMPOL PRKAB1 PRKAR2B PRKCZ PRKDC PROSER1 PRPF4 PRR23A PRRT3 PRSS22 PRSS23 PSIP1 PSMD5 PSMF1 PTGER2 PTGIR PTGR3 PTGS2 PTPN1 PTPN11 PTPN23 PTPRB PTPRC PTPRF PTPRH PTPRS PXDN QPCT QTRT2 R3HCC1L RAB11FIP4 RAB15 RAB33A RAB35 RAB37 RAB3GAP1 RAB3IL1 RAB5A RAB5B RAB5IF RAB6C RABEP1 RABEPK RAD51AP1 RADX RAMP3 RAN RANBP1 RANBP2 RASA1 RASA4 RASAL2 RASSF3 RBBP4 RBBP5 RBM12 RBM12B RBM26 RBM7 RBMS3 RCAN1 RCBTB1 RCCD1 RCN2 RCOR2 RECQL REEP1 RELCH RELT RERGL RFC3 RFPL2 RFWD3 RGS18 RGS7BP RHBDF2 RHNO1 RHOQ RHOT1 RIC3 RIMKLA RIMOC1 RIN1 RIOK2 RIPK4 RIPOR1 RLF RMDN2 RMP64 RNASEH1 RNASEL RNF121 RNF152 RNF207 RNF4 RNF6 RNFT1 RNH1 RNPC3 RO60 ROBO1 ROBO2 ROBO4 ROCK2 RPF1 RPGR RPH3AL RPP38 RPUSD1 RPUSD4 RRM1 RSPH10B RUNX1 RUNX1T1 RUSC1 SAAL1 SACM1L SACS SAMD11 SAMD9 SAMSN1 SARDH SARNP SASS6 SAXO2 SCAMP4 SCFD2 SCN4A SCO1 SCUBE3 SDCCAG8 SEC14L1 SEC14L3 SEC14L6 SEC22C SECTM1 SELPLG SEMA6A SEMA6B SENP1 SESN2 SETMAR SGCA SGCE SGF29 SH2B3 SH3BP1 SH3GLB1 SH3RF1 SH3YL1 SHF SHLD3 SHPK SIGLEC1 SIGLEC6 SIGLEC9 SIN3A SIRPB2 SLA2 SLAIN2 SLC17A3 SLC1A3 SLC20A1 SLC23A3 SLC24A2 SLC25A37 SLC25A52 SLC27A5 SLC2A3 SLC35E1 SLC35E2B SLC35G1 SLC38A1 SLC38A11 SLC39A10 SLC44A4 SLC45A1 SLC51A SLC51B SLC67A2 SLC68A1 SLC6A9 SLC7A6 SLC9A1 SLC9A6 SLC9D1 SLCO1A2 SLF1 SLX4IP SMARCB1 SMG8 SMG9 SMIM22 SMIM7 SMOC2 SMPD3 SMUG1 SMYD3 SNAPC1 SNPH SNRNP27 SNRPA1 SNX20 SNX29 SNX5 SNX8 SOCS4 SORBS2 SOS2 SOWAHB SOWAHD SP4 SPAG5 SPATA33 SPDYE3 SPIC SPINT2 SPOP SPOPL SPRY3 SPSB4 SPTLC2 SPTSSA SRF SRL SRRD SRRM1 SRSF1 SSU72 ST14 ST6GALNAC4 STAB2 STAM STARD13 STARD3NL STARD8 STEAP1 STEAP2 STIMATE STK10 STK26 STK38 STK38L STRIP1 STX1A STX3 STXBP4 STXBP5 SUCLA2 SUCNR1 SUFU SUGP2 SUMF1 SUPT16H SURF2 SUSD2 SUSD6 SYCE2 SYNE4 SYNPO2 SYPL1 SYS1 SYT17 SYTL1 SYTL5 TAF4B TAF6 TAF8 TAF9 TANK TARS1 TARS3 TAS2R31 TASP1 TBC1D30 TBC1D8B TBK1 TBX2 TC2N TCEA3 TCF12 TCF21 TCF25 TCP11L1 TCP11L2 TCTN3 TDRD9 TDRKH TECTA TENT4B TES TEX10 TEX15 TFB2M TFF2 TFPI2 TGFA TGFB1 TGFB3 TGM4 THAP10 THNSL1 THPO THSD7A THSD7B THTPA TIE1 TIGAR TIGD5 TIMD4 TIMELESS TIMM23B TIMP2 TINAGL1 TJP2 TLCD3A TLDC2 TLE6 TM4SF18 TMCC1 TMEM108 TMEM116 TMEM128 TMEM131 TMEM132D TMEM150B TMEM170B TMEM18 TMEM182 TMEM192 TMEM204 TMEM214 TMEM233 TMEM243 TMEM255B TMEM26 TMEM273 TMEM38A TMEM38B TMEM44 TMEM65 TMEM86A TMEM9B TMT1A TMTC4 TMX2 TNC TNFRSF10A TNFRSF10C TNFSF12 TNFSF4 TNIK TOE1 TOMM22 TOR1AIP1 TOX2 TOX3 TP53BP2 TP53RK TPM4 TPP2 TPPP3 TPSAB1 TRABD2B TRAF3IP2 TRAPPC11 TRAPPC13 TRERF1 TREX2 TRIM21 TRIM37 TRIM44 TRIM45 TRIM52 TRIM56 TRMT2A TRNP1 TRPM3 TRPM4 TRPS1 TRPV2 TSFM TSLIG2 TSLIG3A TSLIG3B TSPAN11 TSR2 TTC21A TTC22 TTC27 TTLL7 TTN TUB TUBA1A TUBA1B TUBB4A TULP4 TVP23A TVP23C TWSG1 TXLNB TXLNG UBE2E3 UBE2G1 UBE2H UBE2R2 UBE2S UBIAD1 UBR1 UBR5 UBTD2 UBXN6 UBXN7 UGT1A7 UMPS UNC119 UNC45A UNC5C USP25 USP28 USP4 USP45 USP46 USP53 UTP25 UTP4 UTP6 VASH1 VAV3 VCAN VEGFC VEZF1 VMO1 VNN2 VPS25 VPS26C VPS37C VTI1A WARS1 WASHC5 WDHD1 WDR17 WDR3 WDR31 WDR36 WDR48 WDR75 WDR86 WIZ WWC1 XIAP XPO4 XRCC6 XXYLT1 YBEY YTHDC2 YTHDF2 YWHAG YWHAZ ZBED4 ZBTB24 ZBTB32 ZBTB34 ZBTB43 ZBTB46 ZBTB7A ZC2HC1A ZC3H6 ZCCHC10 ZCCHC24 ZDHHC20 ZFAND5 ZFP37 ZMAT5 ZNF107 ZNF117 ZNF135 ZNF185 ZNF197 ZNF207 ZNF211 ZNF213 ZNF248 ZNF267 ZNF274 ZNF28 ZNF304 ZNF319 ZNF343 ZNF347 ZNF366 ZNF397 ZNF418 ZNF433 ZNF446 ZNF454 ZNF519 ZNF536 ZNF557 ZNF562 ZNF571 ZNF599 ZNF606 ZNF613 ZNF623 ZNF626 ZNF627 ZNF646 ZNF649 ZNF668 ZNF674 ZNF677 ZNF682 ZNF701 ZNF708 ZNF714 ZNF726 ZNF75D ZNF772 ZNF774 ZNF782 ZNF786 ZNF81 ZNF835 ZNF845 ZNF846 ZNF85 ZNF850 ZNG1A ZNRD2 ZRSR2 ZSCAN18 ZSCAN9 ZUP1 ZW10 ZWILCH ZYG11A

Column: 41591_2023_2553_MOESM3_ESM.xlsx-DGE_adjusted_pvalue-ensembl_gene_id
Caption: We next identified at the transcriptome level a set of **1**  List of genes differentially expressed in women carrying the PNPLA3 p.I148M variant
Genes (111): AGAP2 AGO2 AP5B1 APH1B ARHGAP15 ARID3C ATG10 BCL2 C21orf140 CALCRL CCNJ CD79B CD93 CDK8 CEACAM21 CEPT1 CIZ1 CKAP2 CRACD CYP26A1 DCBLD1 DDX23 DNAJB4 DNAJC17 DSCAM DSCAML1 EFNB2 EMB ENPP2 ETF1 EXOC2 FAM199X FAR1 FHOD1 FKBP14 FRAT2 G2E3 GAB3 GALNT18 GCNT1 GDAP1 GJD3 GLUD2 GPR160 GSR HACD4 HEATR1 HEG1 HOXD8 KIAA0513 KIAA1614 KIF21B KIF26B LILRA1 LILRB2 LPAR5 LRRC17 MAP4K2 MMGT1 MTUS2 NOS3 NRIP2 PAM PHOSPHO1 PLEKHG1 PLN PODXL POP1 PPM1H PPP1R16B PTGS2 PTPN1 RASSF3 RECQL RERGL RHOQ RIMOC1 SASS6 SGCE SHPK SMG8 SPIC SPRY3 SPTLC2 STRIP1 STX1A SUCNR1 SUFU SURF2 TECTA THAP10 TIMD4 TIMM23B TM4SF18 TMEM38A TMEM86A TP53RK TSLIG3B UGT1A7 UNC5C USP25 WASHC5 ZCCHC10 ZFP37 ZNF185 ZNF366 ZNF433 ZNF613 ZNF627 ZNF649 ZUP1

Column: 41591_2023_2553_MOESM3_ESM.xlsx-DGE_adjusted_pvalue-external_gene_id
Caption: We next identified at the transcriptome level a set of **1**  List of genes differentially expressed in women carrying the PNPLA3 p.I148M variant
Genes (113): AGAP2 AGO2 AP5B1 APH1B ARHGAP15 ARID3C ATG10 BCL2 C21orf140 CALCRL CCNJ CD79B CD93 CDK8 CEACAM21 CEPT1 CIZ1 CKAP2 CRACD CYP26A1 DCBLD1 DDX23 DNAJB4 DNAJC17 DSCAM DSCAML1 EFNB2 EMB ENPP2 ETF1 EXOC2 FAM199X FAR1 FHOD1 FKBP14 FRAT2 G2E3 GAB3 GALNT18 GCNT1 GDAP1 GJD3 GLUD2 GPR160 GSR HACD4 HEATR1 HEG1 HOXD8 IKBKE KIAA0513 KIAA1614 KIF21B KIF26B LILRA1 LILRB2 LPAR5 LRRC17 MAP4K2 MMGT1 MTUS2 NOS3 NRIP2 PAM PHOSPHO1 PLEKHG1 PLN PODXL POP1 PPM1H PPP1R16B PTGS2 PTPN1 RASSF3 RECQL RERGL RHOQ RIMOC1 SASS6 SGCE SHPK SLC35E2B SMG8 SPIC SPRY3 SPTLC2 STRIP1 STX1A SUCNR1 SUFU SURF2 TECTA THAP10 TIMD4 TIMM23B TM4SF18 TMEM38A TMEM86A TP53RK TSLIG3B UGT1A7 UNC5C USP25 WASHC5 ZCCHC10 ZFP37 ZNF185 ZNF366 ZNF433 ZNF613 ZNF627 ZNF649 ZUP1
